Paper: PMC6326093
Gene lists read by software from the paper's tables and supplementary files (Rummagene). Names were converted to human gene symbols, whatever the organism studied; row order is not kept.

Column: v1.xml-Table_3-Gene
Genes (10): BRCA2, TP53, RAD51C, ATM, BRIP1, NF1, NBN, BRCA1, MSH6, MSH2
